Paper: PMC10304771
Source: Rummagene, which extracts columns of genes from supplementary tables. Genes are given as human symbols even where the study used another organism, and not in the table's order.

Column: pgad202.pdf-4-961bp
Genes (6): GTF2B, LHX1, RRM1, STAT5A, TFDP1, ZIC3
